Source: Rummagene, which extracts columns of genes from supplementary tables. Genes are given as human symbols even where the study used another organism, and not in the table's order.

Genes (7): PIK3R3 AKT1 RPS6KB2 IGF1R FOXO1 RICTOR IRS2
Column: fgene-05-00472.nxml--IGF-1_signaling_pathway
Caption: Table **1**  Insulin-like growth factor-1 signaling pathway-targeting miRNAsIGF-1IGF1RIRS-1IRS-2PIK3R1 (p85a)PIK3R3AKTRICTORmTORS6K2FOXO1FOXO3a

Paper: PMC4292735
